Paper: PMC11143422
Gene lists read by software from the paper's tables and supplementary files (Rummagene). Names were converted to human gene symbols, whatever the organism studied; row order is not kept.

Column: JDI-15-725.nxml-Table_2-Gene
Genes (18): ANK1 C2CD4A CAMK1D CDKAL1 FTO GCKR GPSM1 HHEX HNF1B IGF2BP2 KCNJ11 KCNQ1 MAEA RETN SLC30A8 TCF7L2 UBE2E2 ZMIZ1
